Paper: PMC4872752
Gene lists read by software from the paper's tables and supplementary files (Rummagene). Names were converted to human gene symbols, whatever the organism studied; row order is not kept.

Column: oncotarget-07-6835-s003.xlsx-Sheet1-SYMBOL
Caption: analyzed (presence in 50% of the cases in either group was defined as positive, **Supplementry Table S3**)
Genes (863): ABHD12 ABRAXAS1 ACADVL ACO1 ACTB ACTG1 ACTN4 ACTR1A ACTRT1 ACYP2 ADGRF3 ADIRF AEBP2 AFMID AHR AIRE AKR1B1 AKR1D1 AKR7A3 AKT1 ALAD ALDH1A2 ALDOA ALDOB ALG2 ALOX5 ALPP AMBN ANKMY1 ANKRD13B ANKRD30B ANXA2 AP2M1 AP2S1 APEX1 ARAF ARF1 ARF4 ARF5 ARL15 ARL2 ARL6IP4 ARPP19 ARRB1 ASCC2 ASS1 ATG9A ATOX1 ATP1A3 ATP5F1B ATP5F1D ATP5MC1 ATP5MC2 ATP5ME ATP5MF ATP5MG ATP6V1F AZU1 B3GAT1 B4GALT2 BAG6 BANP BASP1 BAX BCAS4 BCAT2 BCL2L1 BCL2L14 BCL9 BEND4 BEX3 BLOC1S2 BLZF1 BOK BOLA2 BRCA1 BRD2 BRMS1L BSCL2 BSDC1 BTBD2 BTF3 BTN3A2 C19orf12 C19orf53 C1orf116 C1orf122 C1orf198 C1orf210 C1orf226 C20orf141 C3orf22 CACNB1 CACTIN CALM3 CALN1 CAPG CAPN5 CAPNS1 CAPS CAPZA2 CAPZB CATSPER2 CBLN1 CCBE1 CCDC28B CCDC43 CCDC6 CCDC60 CCDC68 CCL3L1 CCNA2 CCNB1IP1 CCND1 CCNH CCR6 CCR8 CCS CD34 CD3D CD46 CD68 CD79B CDAN1 CDC42EP5 CDCP1 CDH3 CDK11B CDK2AP1 CDK5RAP3 CDYL2 CFAP300 CFAP418 CFAP74 CFHR2 CFL1 CGGBP1 CHCHD10 CHD4 CHLSN CHPF CHRM2 CHRNA5 CIDEA CKB CLEC3B CLK2 CLTB CMBL CMIP CMSS1 CMTM3 CNDP2 CNFN CNKSR3 CNN2 COA8 COG8 COIL COMT COX4I1 COX6A1 COX7C COX8A CPED1 CPNE1 CPXCR1 CR2 CRAT CREB1 CS CSF2RA CSHL1 CSMD1 CSNK2B CSPP1 CSTB CT55 CTNND1 CTRB2 CTSB CTSD CTSF CTTN CUTA CXCL16 CYB561 CYB5A CYB5R3 CYFIP2 CYP2B6 CYSRT1 CYSTM1 DAB2 DAP DAPP1 DBNDD1 DBNL DCAF12L1 DCAF5 DCLRE1C DCP1B DCXR DDO DDX51 DECR1 DEFB123 DGCR6 DGCR6L DHRS4 DHX34 DHX37 DIAPH1 DIS3L2 DKK2 DMKN DNAJC28 DNAJC8 DOP1B DPM1 DSC3 DSP DSTN DTWD2 DUSP16 DUSP19 E2F2 ECHS1 EDARADD EEF1A1 EEF1A2 EEF1D EEF2 EID2B EIF2A EIF3B EIF3E EIF3G EIF3L EIF4A1 EIF4H EIF5A EIF6 ELF1 ELOA ELOB EMC8 ENKD1 ENKUR ENO1 EPB41L1 EPB41L2 EPN1 EPN2 EPS8L2 ERAP2 ERI3 ERICH1 ESPNL EVI5 EVPL EZR F2R F8A1 FAAP20 FAM171A1 FAM174C FAM177A1 FAM209B FAM89B FARSB FBRS FBXO11 FBXW4 FDXACB1 FGF1 FGL1 FIG4 FIZ1 FKBP5 FKBP6 FKTN FLOT2 FNDC3B FSTL4 FTL FUNDC2 FXYD2 FXYD4 FYTTD1 FZD3 G3BP2 GABBR1 GABPB2 GALK2 GAPDH GAR1 GART GCHFR GCLM GDPD2 GDPD4 GET1 GGA1 GGA3 GHITM GJA5 GJB2 GJC1 GLIS3 GLO1 GNAS GNB1 GNG4 GNPDA1 GNPTAB GPR15LG GPR183 GPRC5C GPS1 GPX1 GPX3 GPX4 GPX8 GRIPAP1 GSDMA GSDMB GSR GSTA3 GSTK1 GSTM1 GSTM2 GSTT1 GTF2IRD2B GYG2 H1-0 H2AJ H4C3 H6PD HACD4 HAUS2 HCFC1R1 HCK HDHD3 HEATR5A HES4 HGS HID1 HINT1 HMGA1 HMGCS2 HMGN5 HNRNPC HNRNPK HNRNPR HNRNPUL1 HPD HRC HSPA8 HSPB1 HSPD1 ICA1 ICA1L ICMT IDH3G IFITM2 IFT38 IGFBP7 IL10 IL17RD IL18 IL18BP IMPDH1 INIP INPP5F INTS4 IRF5 IRX1 ITGA9 ITIH5 ITSN2 JHY JMJD8 JUND JUP KCNC4 KCNH6 KCNK4 KCNK7 KCNRG KCTD3 KIF27 KLB KLC1 KLHDC3 KLHL5 KLK2 KLK4 KLLN KLRB1 KRIT1 KRT23 KRT7 KRT8 KRTAP10-3 KRTAP4-7 LAIR1 LAMA1 LAMTOR1 LAMTOR3 LAMTOR4 LAYN LCN2 LCOR LGMN LILRB1 LILRB3 LLPH LPCAT4 LRRC10 LRRC26 LRRC58 LSAMP LSM6 LSM7 LTBP4 LTF MACIR MAGEB6 MAGED4B MAGIX MAP7D1 MARCHF2 MARK3 MAST3 MATK MCM8 MEA1 MED16 MEIG1 MERTK METTL21A METTL26 MFN1 MIB2 MICOS10 MIER1 MIF MISP MLLT6 MLPH MMAB MOSPD3 MRPL41 MSH3 MSI1 MT1A MT1E MT1G MT2A MTCL1 MTFMT MTFR2 MTHFD2 MTPAP MTSS1 MUC6 MUTYH MVP MYG1 MYL12A MYL6 MYO1C MYO9B N4BP2 NABP1 NACA NACA2 NAP1L3 NAPEPLD NBPF10 NCDN NCOA3 NCR3LG1 NDRG1 NDUFA11 NDUFA13 NDUFB1 NDUFB2 NDUFB8 NDUFS7 NDUFS8 NDUFV2 NEUROG1 NFKBIZ NGRN NHP2 NIBAN2 NLRP8 NLRX1 NME1-NME2 NME2 NME4 NONO NOP10 NOP53 NRSN2 NSF NUDCD3 NUDT6 NUMA1 NUPR1 NYAP2 OAZ1 OCIAD1 OOEP OR10AD1 OR10J1 OR1D4 OR2T11 OR2T12 OR2T6 OR52N5 ORC6 OSBP OTUD1 OTUD6B P2RX7 P2RY13 PABPC1 PALM PALMD PBLD PCBD1 PCBP2 PCDHA1 PCDHB14 PCLAF PCNX3 PCYOX1 PCYT2 PDCD7 PDE4C PDE4DIP PDGFD PDSS1 PEPD PFKFB3 PFN1 PFN2 PFN4 PGAM1 PGK1 PGLS PHF1 PHF5A PHF7 PHGDH PIK3R2 PIN1 PIP4K2A PKM PLGLB2 PLLP PLPP2 PLXNB2 PMM2 PMVK PNKP PNPT1 PODXL POFUT1 POLE4 POLH PPFIBP1 PPFIBP2 PPID PPIL3 PPL PPM1G PPP1R14B PPP1R15B PPP2R1A PPP2R1B PRB1 PRB3 PRDX5 PRICKLE2 PRIM1 PRR13 PRSS36 PRXL2A PSCA PSMB10 PSMB3 PSMB6 PSMC1 PSMD12 PTBP1 PTER PTGR2 PTOV1 PTP4A2 PTP4A3 PTPN20 PTPRR PTTG1 PURG PWWP2A QRFPR RAB25 RAB38 RAB7A RAC1 RACK1 RAD52 RAP1GAP RAP1GDS1 RAPGEF1 RASSF7 RAX2 RBBP4 RBM28 RBP5 REDIC1 RFNG RFX3 RGL4 RHBDL3 RHNO1 RIPK4 RNF212 RNF7 ROCK2 ROMO1 ROPN1B RPL10A RPL11 RPL12 RPL13A RPL15 RPL17 RPL18 RPL18A RPL19 RPL27 RPL3 RPL30 RPL32 RPL36 RPL37A RPL38 RPL4 RPL41 RPL6 RPL7L1 RPL8 RPLP2 RPP21 RPRD1A RPS10 RPS11 RPS12 RPS14 RPS15 RPS16 RPS17 RPS19 RPS2 RPS20 RPS24 RPS25 RPS26 RPS27 RPS27A RPS29 RPS3 RPS4X RPS5 RPS6 RPS8 RPS9 RPSA RTEL1 RTN1 S100A11 S100A6 S100P SASH1 SAT1 SAXO6 SCAF4 SCN3A SCRN1 SCRN3 SCRT1 SDHB SELENOM SELENOW SEMA3C SEMA3E SERPINB6 SERTAD1 SF3A2 SF3B5 SFT2D2 SGSM3 SH3GLB2 SHCBP1 SHKBP1 SIGLEC6 SIPA1 SKI SLC13A1 SLC16A12 SLC25A3 SLC25A40 SLC25A51 SLC25A6 SLC43A3 SLC44A1 SLC44A4 SLC4A5 SLC5A9 SLC67A1 SLCO4A1 SLITRK1 SMIM14 SNCG SNRNP48 SNRPB SNRPD2 SNRPN SNX14 SOX13 SOX4 SP1 SP3 SPARCL1 SPATA20 SPATC1 SPEM1 SPHK2 SPINK1 SPRR3 SQSTM1 SRPK1 SRRM1 SRSF4 SS18 SSBP3 SSR4 SSU72 STAT3 STK24 STK4 STRIP2 SUMO3 SWI5 SYTL2 SZT2 TACR3 TAF10 TAF11 TAF8 TALDO1 TBC1D32 TCAF1 TCEAL4 TCP1 TEAD4 TES TET3 TEX11 TFIP11 TGFB1I1 TGIF1 THEM6 TIGD6 TIRAP TLE5 TLN1 TMEM134 TMEM234 TMEM35A TMEM54 TMEM67 TMEM80 TMSB10 TMSB4X TNFSF14 TOMM7 TP53BP2 TPD52L1 TPM3 TPT1 TRAPPC5 TRAPPC6A TRAT1 TSPAN33 TSPO TSTD2 TTC21B TTLL3 TUBG1 TVP23B TXNDC11 TXNIP UBA3 UBA52 UBB UBC UBE2E3 UBXN11 UGP2 UGT1A6 UPK1A UQCRQ USP35 UTRN VAMP8 VEGFB VGLL1 VIT VN1R2 VPS28 WASHC1 WASHC2A WDR44 WDR48 WDR6 WHR1 XPNPEP3 XRCC2 XTBD1 YPEL3 ZBTB7B ZMAT3 ZNF14 ZNF154 ZNF205 ZNF223 ZNF239 ZNF273 ZNF280C ZNF333 ZNF365 ZNF430 ZNF486 ZNF543 ZNF549 ZNF568 ZNF577 ZNF580 ZNF652 ZNF674 ZNF682 ZNF688 ZNF69 ZNF738 ZNF831 ZNF93 ZNG1A
